Gene lists read by software from the paper's tables and supplementary files (Rummagene). Names were converted to human gene symbols, whatever the organism studied; row order is not kept.

Genes (20): ACTA2, AKR1A1, ARHGAP24, CDK6, FAM174B, GNAO1, GTF2B, HEMK2, HSPA4, LDAH, MSRA, OSR1, PKN2, RIN3, S1PR2, SNTG1, STAM2, TGFB2, TSNARE1, ZNF618
Column: 41598_2021_83450_MOESM3_ESM.xlsx-DBP_Traj_TRANS-GENE
Caption: Supplementary Information 3

Genes (22): AHRR, ARHGAP24, CMIP, DDX19B, FBLN5, FGF9, H4C3, HYDIN, IGFBP3, INPP5A, LEF1, MRPL35, MSRA, NAV1, NEURL3, NOB1, PAX2, RBFOX1, SLC4A7, SLC8A1, TCF7L2, TMEM182
Column: 41598_2021_83450_MOESM3_ESM.xlsx-DBP_Traj_AA-GENE
Caption: Supplementary Information 3

Genes (21): ACVR1C, CNTN3, CTAGE1, DLG1, FAM162A, FOXK1, HIVEP3, INSR, LEF1, LRCH1, LRP1, MMP14, NAB1, NT5C2, PDGFC, PRDM6, SLC30A5, SORCS3, TGFB2, TRIM59, ZNF208
Column: 41598_2021_83450_MOESM3_ESM.xlsx-DBP_Traj_AMR-GENE
Caption: Supplementary Information 3

Genes (22): ACTA2, ARHGAP24, CDH13, CEP68, CLEC16A, FAM174B, FOXC1, GNAO1, GTF2B, KAT2B, KIAA1755, LDAH, LHFPL2, MICAL3, MSRA, NT5C1B, PKN2, PLXDC2, PNKD, SLC24A3, TSNARE1, ZNF618
Column: 41598_2021_83450_MOESM3_ESM.xlsx-DBP_Traj_EA-GENE
Caption: Supplementary Information 3

Genes (41): ACE, AIG1, BNC2, CCDC197, CDH13, CDK6, CEP164, CHIC2, COLEC11, ELL, ESR1, FBN1, FHL3, FNDC1, FOXD1, H2AC6, HDAC9, HSF2, IGFBP3, KIAA1755, LCA5L, LDAH, MEIS1, MN1, MYH6, MYO1E, NEURL3, NOX4, PAPPA2, PIK3CG, RDH10, RNF122, SLC14A2, SLC24A3, SLX4IP, TCF7L1, TCF7L2, THSD4, TNRC6B, TSNARE1, ULK4
Column: 41598_2021_83450_MOESM3_ESM.xlsx-DBP_Average_TRANS-GENE
Caption: Supplementary Information 3

Genes (33): ADCY3, AHDC1, ARHGAP15, CHD2, CHIC2, DBH, DDAH1, DDX19B, DENND2A, ESR1, FBN1, FNDC1, FOXD1, GNAO1, H1-7, HIVEP3, IGFBP3, KDM1A, KDM4B, LHFPL2, LIMK1, MEIS1, MRPL35, NEURL3, OSR1, PDE3A, PIK3CG, SCAI, SLC14A2, SLX4IP, TNRC6A, UBASH3B, WDR7
Column: 41598_2021_83450_MOESM3_ESM.xlsx-DBP_Average_AA-GENE
Caption: Supplementary Information 3

Genes (22): ADAMTS9, BNIP1, CCDC197, CHIC2, FAM168A, FBLN5, FBN1, FHL3, IRF6, LCORL, MCM9, NCAPH, NME7, NUDT3, RCC1, SF3A3, SLX4IP, TCF7L1, TCF7L2, TRAPPC9, ULK4, YY1
Column: 41598_2021_83450_MOESM3_ESM.xlsx-DBP_Average_AMR-GENE
Caption: Supplementary Information 3

Genes (33): ACE, AIG1, AMH, ANK3, BNC2, CDH13, CDK6, CDKN1A, COLEC11, ELL, FNDC1, H2AC6, HDAC9, HEMK2, HSF2, KIAA1755, LCA5L, LDAH, MAPK4, MN1, MYH6, MYO1E, NEURL3, PAPPA2, PIK3CG, PLCE1, PLXDC2, RDH10, TBX18, TCF7L2, THSD4, TNRC6B, TSNARE1
Column: 41598_2021_83450_MOESM3_ESM.xlsx-DBP_Average_EA-GENE
Caption: Supplementary Information 3

Genes (22): ACE, AIG1, BNC2, CEP164, CHIC2, COLEC11, FN1, FOXC1, FOXD1, H2AC6, IGFBP3, KIAA1755, LDAH, MYO1E, NEURL3, PAPPA2, PLXDC2, PROM1, SLX4IP, TNRC6B, ULK4, UMODL1
Column: 41598_2021_83450_MOESM3_ESM.xlsx-DBP_Baseline_TRANS-GENE
Caption: Supplementary Information 3

Genes (23): ANO1, ARHGAP15, CLEC16A, DGKB, DNAJB4, FGR, FOXD1, IGFBP3, JAZF1, JCAD, KDM4B, LHFPL2, MEIS1, MRPL20, MTNR1B, NEURL3, SCAI, SLX4IP, TGFBR2, TNRC6A, UBE2E2, WDR7, YAP1
Column: 41598_2021_83450_MOESM3_ESM.xlsx-DBP_Baseline_AA-GENE
Caption: Supplementary Information 3

Genes (25): ADAMTS9, CCDC197, CCDC30, CHIC2, EPB41L2, EPC1, FAF1, FAM168A, IRF6, MCM9, NME7, NUDT3, PHACTR4, POC5, PRPH2, SKI, SLC24A3, SRCAP, SYT13, TCF7L1, TNRC6B, TOX, ULK4, YY1, ZNG1A
Column: 41598_2021_83450_MOESM3_ESM.xlsx-DBP_Baseline_AMR-GENE
Caption: Supplementary Information 3

Genes (16): AIG1, AMH, CDKN1A, CEP164, COLEC11, FAM174B, FN1, HEMK2, LDAH, MICAL3, MYO1E, NEURL3, PLXDC2, THSD4, ULK4, UMODL1
Column: 41598_2021_83450_MOESM3_ESM.xlsx-DBP_Baseline_EA-GENE
Caption: Supplementary Information 3

Genes (10): ELL, HSPA4, LCA5L, MRPL20, NAV1, NEURL3, PKN2, TBX20, TMEM182, ZFAND2A
Column: 41598_2021_83450_MOESM2_ESM.xlsx-SBP_Traj_TRANS-GENE
Caption: Supplementary Information 2

Genes (27): AGAP5, AHRR, ARHGAP24, BCAR3, BNC2, DDX19B, DENND2B, DPEP1, FBLN5, GTF2I, H4C3, INPP5A, ITGA1, KANK1, LRP4, MRPL20, MRPL35, NAV1, NUDT3, PAX2, RAPGEF5, SLC8A1, SMOC2, TMEM182, TMEM87B, UBE2I, WNT3A
Column: 41598_2021_83450_MOESM2_ESM.xlsx-SBP_Traj_AA-GENE
Caption: Supplementary Information 2

Genes (14): ATP8B4, CCDC197, DGKB, GTF2B, IGFBP3, LAMC1, MYEOV, NAV1, PIK3CG, PPP1R1C, RDH10, TBX20, TCF4, TMEM182
Column: 41598_2021_83450_MOESM2_ESM.xlsx-SBP_Traj_AMR-GENE
Caption: Supplementary Information 2

Genes (7): COLEC11, FAM174B, FCSK, LCA5L, NAV1, WWP2, ZFAND2A
Column: 41598_2021_83450_MOESM2_ESM.xlsx-SBP_Traj_EA-GENE
Caption: Supplementary Information 2

Genes (9): ANK3, COLEC11, LCA5L, MRPL20, NAV1, RDH10, TBX20, UMODL1, WWP2
Column: 41598_2021_83450_MOESM2_ESM.xlsx-SBP_Average_TRANS-GENE
Caption: Supplementary Information 2

Genes (17): AHDC1, CLEC16A, INPP5A, JCAD, KDM4B, LCORL, MEIS1, MRPL20, MRPL35, OR4A15, OSR1, PDE3A, TRANK1, UBE2I, UHRF1, WDR7, ZEB2
Column: 41598_2021_83450_MOESM2_ESM.xlsx-SBP_Average_AA-GENE
Caption: Supplementary Information 2

Genes (12): CCDC197, CYP2C19, FAM168A, FYN, GNAO1, JAG1, MCM9, MSI2, PPL, REEP3, SLCO3A1, ZNG1A
Column: 41598_2021_83450_MOESM2_ESM.xlsx-SBP_Average_AMR-GENE
Caption: Supplementary Information 2

Genes (8): AKR1A1, ANK3, COLEC11, LCA5L, NAV1, TBX20, UMODL1, WWP2
Column: 41598_2021_83450_MOESM2_ESM.xlsx-SBP_Average_EA-GENE
Caption: Supplementary Information 2

Genes (7): COLEC11, DGKB, JAZF1, MRPL20, NAV1, TBX20, UMODL1
Column: 41598_2021_83450_MOESM2_ESM.xlsx-SBP_Baseline_TRANS-GENE
Caption: Supplementary Information 2

Genes (16): ADRB1, APOLD1, CLEC16A, DGKB, HRCT1, INPP5A, JCAD, KDM4B, MRPL20, OR4A15, PRR16, PYY, SZT2, TRANK1, WDR7, ZEB2
Column: 41598_2021_83450_MOESM2_ESM.xlsx-SBP_Baseline_AA-GENE
Caption: Supplementary Information 2

Genes (12): CCDC197, CHIC2, DCDC1, FAM168A, FYN, JAG1, REEP3, SKI, SLCO3A1, SRCAP, TMEM165, ZNG1A
Column: 41598_2021_83450_MOESM2_ESM.xlsx-SBP_Baseline_AMR-GENE
Caption: Supplementary Information 2

Genes (7): ACVR1C, COLEC11, HEMK2, JAZF1, MYO1E, NAV1, UMODL1
Column: 41598_2021_83450_MOESM2_ESM.xlsx-SBP_Baseline_EA-GENE
Caption: Supplementary Information 2

Paper: PMC7893038
